Paper: PMC11150579
Source: Rummagene, which extracts columns of genes from supplementary tables. Genes are given as human symbols even where the study used another organism, and not in the table's order.

Column: Table_2.xlsx-Sheet1-glyco
Genes (168): A4GALT, A4GNT, ABO, ALG1, ALG10, ALG10B, ALG11, ALG12, ALG13, ALG14, ALG1L2, ALG2, ALG3, ALG5, ALG6, ALG8, ALG9, B3GALNT1, B3GALNT2, B3GALT1, B3GALT2, B3GALT4, B3GALT5, B3GALT6, B3GAT1, B3GAT2, B3GAT3, B3GNT2, B3GNT3, B3GNT4, B3GNT5, B3GNT6, B3GNT7, B3GNT8, B3GNT9, B4GALNT1, B4GALNT2, B4GALNT3, B4GALNT4, B4GALT1, B4GALT2, B4GALT3, B4GALT4, B4GALT5, B4GALT6, B4GALT7, C1GALT1, CHPF, CHPF2, CHSY1, CHSY3, COLGALT1, COLGALT2, CSGALNACT1, CSGALNACT2, DPM1, EOGT, EXT1, EXT2, EXTL1, EXTL2, EXTL3, FUT1, FUT2, FUT3, FUT4, FUT5, FUT6, FUT7, FUT8, FUT9, GALNT1, GALNT10, GALNT11, GALNT12, GALNT13, GALNT14, GALNT15, GALNT16, GALNT18, GALNT2, GALNT3, GALNT4, GALNT5, GALNT6, GALNT7, GALNT8, GALNT9, GALNTL6, GBGT1, GCNT1, GCNT2, GCNT3, GCNT4, GCNT7, GLT1D1, GLT8D1, GLT8D2, GXYLT1, GXYLT2, GYG1, GYG2, GYS1, GYS2, HAS1, HAS2, HAS3, LFNG, MFNG, MGAT1, MGAT2, MGAT3, MGAT4A, MGAT4B, MGAT4C, MGAT5, MGAT5B, OGT, PIGA, PIGB, PIGM, PIGV, PIGZ, POFUT1, POFUT2, POFUT3, POFUT4, POGLUT1, POGLUT2, POGLUT3, POMGNT1, POMGNT2, POMT1, POMT2, PYGB, PYGL, PYGM, QTGAL, QTMAN, RFNG, ST3GAL1, ST3GAL2, ST3GAL3, ST3GAL4, ST3GAL5, ST3GAL6, ST6GAL1, ST6GAL2, ST6GALNAC1, ST6GALNAC2, ST6GALNAC3, ST6GALNAC4, ST6GALNAC5, ST6GALNAC6, ST8SIA1, ST8SIA2, ST8SIA3, ST8SIA4, ST8SIA5, ST8SIA6, STT3A, STT3B, UGCG, UGGT1, UGGT2, XXYLT1, XYLT1, XYLT2
